Paper: PMC12127105
Gene lists read by software from the paper's tables and supplementary files (Rummagene). Names were converted to human gene symbols, whatever the organism studied; row order is not kept.

Column: CAS-116-1508-s003.docx-1-Primer_Name
Genes (5): CCL17, CD86, GAPDH, MRC1, STAB1
